Paper: PMC11298546
Gene lists read by software from the paper's tables and supplementary files (Rummagene). Names were converted to human gene symbols, whatever the organism studied; row order is not kept.

Column: CTM2-14-e1797-s001.pdf-16-Unnamed_2
Genes (8): WFDC2, C7, WNT4, ATP5F1B, FGG, SPTBN4, SERPINA1, PMVK
